Source: Rummagene, which extracts columns of genes from supplementary tables. Genes are given as human symbols even where the study used another organism, and not in the table's order.

Genes (16): CCL11 CCL13 CCL19 CCL23 CCL28 CCL4 CD40 CX3CL1 CXCL10 CXCL11 CXCL6 CXCL9 HGF LIFR TNF TNFRSF9
Column: ijms-24-17601.nxml--Variable
Caption: assessed the relationship between differentially expressed proteins in patients with SSc and disease duration (**Table 2**)  Pearson’s correlation coefficient and level of significance of the differentially abundant proteinsTNFCXCL9TNFRSF9CXCL10LIF-RCXCL11CD40HGFCCL28TNSF14CCL19CCL4MCP-4CXCL6CCL11CX3CL1CCL23

Paper: PMC10744051
